Paper: PMC10288277 (part 1 of 2)
Gene lists read by software from the paper's tables and supplementary files (Rummagene). Names were converted to human gene symbols, whatever the organism studied; row order is not kept.

Column: ADVS-10-2300043-s003.xlsx-Sheet1-Dataset_S7_List_of_the_overlapped_proteins_in_both_the_LSM14B_IP-MS_dataset_and_the_P-body_protein_dataset
Caption: Supplemental Table 7  Click here for additional data file
Genes (21): BAZ1B, DDX18, DDX21, DDX6, DHX9, EDC4, EIF4ENIF1, ELAVL1, ELAVL2, HNRNPM, IGF2BP2, IGF2BP3, LSM14A, LSM14B, LYZ, RPS16, RPS4X, SLC25A5, STAU2, SYNCRIP, UPF1

Column: ADVS-10-2300043-s002.xlsx-RBPbase_data-_mouse_RBPs-Mouse_RBP_Dataset_from_BPPbase
Caption: expressed in HEK293 cells, they also co‐localized and formed granular structure resembling P‐bodies (Figure **S7C**)  Supplemental Table 1  Click here for additional data file
Genes (1821): AATF, ABCB7, ABCE1, ABCF1, ABCF2, ABHD12, ABITRAM, ABT1, ACAD9, ACADL, ACADM, ACADS, ACAN, ACIN1, ACLY, ACO1, ACO2, ACOT9, ACOX1, ACSL3, ACTA2, ACTG1, ACTL6A, ACTN1, ACTN3, ACTN4, ACTR3, ACTR5, ACTR8, ADAR, ADARB1, ADD1, ADD3, ADGRV1, ADNP, ADNP2, AEBP2, AEN, AFDN, AFG2A, AFG3L2, AGAP1, AGO1, AGO2, AHCTF1, AHCYL2, AHDC1, AHNAK, AHNAK2, AIM2, AIMP1, AK4, AKAP1, AKAP8, AKAP8L, ALDH2, ALDH6A1, ALDOA, ALG13, ALKBH5, ALYREF, AMMECR1, AMN, AMT, ANAPC1, ANKHD1, ANKRD17, ANKZF1, ANLN, ANP32B, ANP32E, ANXA1, ANXA11, ANXA2, ANXA6, ANXA7, AP1B1, AP2A1, AP2A2, AP2M1, APEX1, API5, APOBEC1, AQR, ARCN1, ARF5, ARFGEF1, ARGLU1, ARHGDIA, ARHGDIB, ARHGEF1, ARHGEF12, ARID1A, ARID4A, ARID4B, ARID5B, ARMCX2, ARPC1B, ARPC3, ARPC4, ARPP19, ASCC1, ASCC3, ATAD2B, ATF1, ATF2, ATIC, ATOX1, ATP13A1, ATP1A1, ATP1B1, ATP2A2, ATP5F1A, ATP5F1B, ATP5F1C, ATP5ME, ATP5MF, ATP5PB, ATP5PO, ATP6V0A1, ATP6V1A, ATRX, ATXN2, ATXN2L, BAG3, BAG6, BAZ2A, BCLAF1, BICC1, BIN1, BLVRB, BMS1, BOLA1, BOP1, BPTF, BRD1, BRD2, BRD3, BRD4, BRD7, BRD9, BRIX1, BRPF3, BSG, BTF3, BTF3L4, BTRC, BYSL, BZW1, BZW2, C2CD5, CABIN1, CACTIN, CADM1, CALD1, CALM1, CALR, CANX, CAPG, CAPN5, CAPRIN1, CAPRIN2, CAPZB, CARS1, CASC3, CAVIN2, CBX1, CBX3, CBX5, CCAR1, CCAR2, CCDC12, CCDC124, CCDC137, CCDC43, CCDC47, CCDC50, CCDC59, CCDC9, CCNA2, CCNL1, CCNT1, CCT2, CCT3, CCT4, CCT5, CCT6A, CD2BP2, CDC40, CDC42EP4, CDC5L, CDC6, CDCA2, CDK11B, CDK12, CDK13, CDV3, CEBPZ, CELF1, CELF2, CELF5, CELF6, CENATAC, CENPC, CENPE, CENPF, CEP152, CEP192, CFDP1, CFL1, CGGBP1, CHAMP1, CHCHD3, CHD2, CHD4, CHD7, CHD8, CHERP, CHGA, CHMP4B, CHORDC1, CHTOP, CIRBP, CISD1, CISD2, CKAP4, CKAP5, CLASP1, CLASP2, CLIC1, CLPX, CLTB, CLTC, CMAS, CMSS1, CNBP, CNDP2, CNN1, CNN3, CNOT1, CNOT2, CNOT3, CNOT4, COBL, COP1, COPA, COPS2, CORO1B, COX4I1, COX6B1, COXFA4, CPEB2, CPEB4, CPSF1, CPSF2, CPSF4, CPSF6, CPSF7, CPT2, CREB1, CREBRF, CRIP2, CRNKL1, CRYAB, CS, CSDE1, CSE1L, CSNK1A1, CSNK1E, CSNK2A1, CSNK2A2, CSNK2B, CSRP1, CSRP2, CSTB, CSTF1, CSTF2, CSTF2T, CSTF3, CTCF, CTIF, CTNNA1, CTNNB1, CTNNBL1, CTNND1, CTR9, CTSD, CTTN, CUL4B, CWC15, CWC22, CWF19L2, CXXC5, CYB5B, CYB5R3, CYC1, CYCS, CYTH2, DAP3, DARS1, DAZAP1, DAZL, DCAF13, DCAF7, DCAKD, DDB1, DDX1, DDX10, DDX17, DDX18, DDX19A, DDX20, DDX21, DDX23, DDX24, DDX27, DDX28, DDX31, DDX39A, DDX39B, DDX3X, DDX3Y, DDX41, DDX42, DDX46, DDX47, DDX49, DDX5, DDX50, DDX51, DDX52, DDX54, DDX55, DDX56, DDX6, DECR1, DEK, DENR, DERL2, DES, DFFB, DHCR24, DHX15, DHX16, DHX29, DHX30, DHX33, DHX35, DHX36, DHX40, DHX57, DHX8, DHX9, DIDO1, DIMT1, DIS3, DIS3L2, DKC1, DLD, DLG1, DMAC2, DNAJA1, DNAJB1, DNAJB12, DNAJC1, DNAJC13, DNAJC2, DNAJC8, DNAJC9, DNM2, DNMT1, DNMT3A, DNMT3L, DNTTIP2, DOCK7, DPF2, DPYSL2, DRG1, DRG2, DROSHA, DSP, DST, DTD1, DUS3L, DUSP11, DUT, DYNC1H1, DYNC1I2, DYNC1LI2, EBNA1BP2, ECHS1, ECI1, EDC3, EDC4, EDF1, EED, EEF1A1, EEF1A2, EEF1B2, EEF1D, EEF1G, EEF2, EFHD2, EFTUD2, EHD1, EHMT2, EIF1, EIF1AD, EIF1AX, EIF2A, EIF2AK2, EIF2B3, EIF2D, EIF2S1, EIF2S2, EIF3A, EIF3B, EIF3C, EIF3D, EIF3E, EIF3G, EIF3H, EIF3I, EIF3L, EIF4A1, EIF4A3, EIF4B, EIF4E, EIF4E2, EIF4ENIF1, EIF4G1, EIF4G2, EIF4G3, EIF4H, EIF5, EIF5A, EIF5A2, EIF5B, ELAC2, ELAVL1, ELAVL2, ELAVL3, ELAVL4, ELOA, ELOC, ELP1, ELP2, EMC1, EMD, EMG1, EMSY, ENO1, ENOX1, ENY2, EP400, EPB41L2, EPHB3, EPRS1, EPS15L1, ERAL1, ERCC2, ERGIC1, ERI1, ERMP1, ERP29, ESCO2, ESF1, ESRP1, ESRP2, ESYT1, ETF1, ETFA, ETFB, EWSR1, EXD2, EXOSC1, EXOSC10, EXOSC2, EXOSC4, EXOSC7, EXOSC8, EXOSC9, EZH2, EZR, FABP5, FADS2, FAM120A, FAM120C, FAM133B, FAM193A, FAM32A, FAM50A, FARSB, FASN, FASTKD2, FASTKD4, FAU, FBL, FBLL1, FBN1, FBXO11, FBXW11, FECH, FHL1, FIP1L1, FKBP15, FKBP1A, FKBP2, FKBP3, FLNA, FLNB, FLNC, FLOT2, FMR1, FN1, FNDC3B, FOXK1, FOXP4, FRG1, FTSJ3, FUBP1, FUBP3, FUS, FXR1, FXR2, FYTTD1, G3BP1, G3BP2, GALNT1, GANAB, GAPDH, GAR1, GAS2, GATAD2A, GATAD2B, GATM, GCLM, GCN1, GDI2, GEMIN4, GEMIN5, GFM1, GIGYF1, GIGYF2, GLG1, GLUD1, GLYR1, GNAI2, GNE, GNL2, GNL3, GNL3L, GOLPH3L, GOT2, GPATCH4, GPBP1, GPHN, GPS1, GPX4, GRB2, GRN, GRSF1, GRWD1, GSPT1, GTF2F1, GTF2H4, GTF2I, GTF2IRD1, GTF3C4, GTPBP1, GTPBP4, GUF1, GYS1, H1-0, H1-3, H1-4, H1-5, H2AC25, H2AX, H2BC12, H3-3B, H4C1, HABP4, HADHA, HADHB, HAPLN1, HAUS6, HCFC1, HCLS1, HDAC1, HDGF, HDLBP, HEATR1, HEATR6, HECA, HECTD1, HELZ, HELZ2, HEXIM1, HIBADH, HIC2, HIF1A, HINT1, HIP1, HK2, HMCES, HMGA1, HMGB1, HMGB2, HMGB3, HMGN1, HMGXB4, HMMR, HNRNPA0, HNRNPA1, HNRNPA2B1, HNRNPA3, HNRNPAB, HNRNPC, HNRNPD, HNRNPDL, HNRNPF, HNRNPH1, HNRNPH2, HNRNPH3, HNRNPK, HNRNPL, HNRNPLL, HNRNPM, HNRNPR, HNRNPU, HNRNPUL1, HNRNPUL2, HP1BP3, HSD17B10, HSD17B4, HSD17B8, HSDL2, HSP90AA1, HSP90AB1, HSP90B1, HSPA1B, HSPA5, HSPA8, HSPA9, HSPB1, HSPBP1, HSPD1, HSPE1, HSPG2, HSPH1, HUWE1, HYOU1, IBA57, IBTK, ICAM1, ICE1, ICE2, IDH1, IDH2, IDH3A, IDO1, IGF2BP1, IGF2BP2, IGF2BP3, IGF2R, IK, ILF2, ILF3, IMMT, IMP3, IMP4, INO80B, INO80D, INTS10, INTS3, INTS7, INTS9, IPO5, IPO7, IQGAP1, IRAG1, IREB2, ISG15, ISG20L2, ISY1, ITGB1, ITGB2, JADE1, JPT1, JUNB, JUP, KANSL1, KANSL3, KARS1, KAT7, KEAP1, KHDRBS1, KHDRBS3, KHSRP, KIAA1217, KIF14, KIF1B, KIF1C, KIF20B, KIF5C, KLF2, KLF5, KLF8, KNOP1, KNSTRN, KPNA2, KPNB1, KRI1, KRR1, KRT76, KRT8, KTN1, L1TD1, LAMA2, LAMC1, LAMP1, LARP1, LARP1B, LARP4, LARP4B, LARP7, LAS1L, LASP1, LBR, LCP1, LCP2, LDB3, LDHA, LDHB, LENG8, LGALS1, LGALS3, LGALS9, LIMA1, LIN28A, LIN28B, LIN7C, LLPH, LMAN2, LMF2, LMNA, LMNB1, LMNB2, LMO7, LONP1, LRP1, LRPPRC, LRRC47, LRRC59, LRRFIP1, LRWD1, LSG1, LSM14A, LSM14B, LSM2, LSM3, LSM4, LSM6, LSM7, LSM8, LTV1, LUC7L, LUC7L2, LUC7L3, LUZP1, LYAR, MACF1, MACO1, MACROH2A1, MACROH2A2, MAD1L1, MAGED1, MAGEE1, MAGOH, MAK16, MANF, MAP1B, MAP2K6, MAP3K20, MAP4, MAP4K4, MAP4K5, MAPRE1, MARCKS, MARF1, MARS2, MAT1A, MAT2A, MATN1, MATR3, MAU2, MAZ, MBD3, MBNL1, MBNL2, MBNL3, MCAM, MCAT, MCM3, MCM7, MCRIP2, MDH2, MDN1, MECP2, MED14, MED17, MED31, MED6, MEN1, MEPCE, METAP1, METAP2, METTL16, MEX3A, MEX3B, MEX3C, MEX3D, MFGE8, MGA, MIDEAS, MIF, MKI67, MKRN2, MLEC, MMGT1, MOCS3, MOGS, MORC3, MOV10, MPG, MPHOSPH10, MPHOSPH8, MRPL1, MRPL10, MRPL11, MRPL12, MRPL13, MRPL15, MRPL19, MRPL2, MRPL21, MRPL22, MRPL23, MRPL32, MRPL37, MRPL4, MRPL41, MRPL44, MRPL45, MRPL48, MRPL50, MRPL53, MRPL57, MRPL9, MRPS10, MRPS11, MRPS15, MRPS16, MRPS17, MRPS18C, MRPS2, MRPS23, MRPS25, MRPS27, MRPS30, MRPS31, MRPS35, MRPS5, MRPS7, MRPS9, MRRF, MRTO4, MSH2, MSH6, MSI1, MSI2, MSN, MSR1, MT-CO2, MTA1, MTBP, MTDH, MTHFD1L, MTHFD2, MTHFSD, MTIF2, MTPAP, MTREX, MYADM, MYBBP1A, MYBPC3, MYCN, MYEF2, MYH10, MYH6, MYH9, MYL12B, MYL4, MYL6, MYLK, MYO18A, MYO5A, MYOF, MYOM1, N4BP2, NAA15, NAA50, NACA, NAP1L1, NAP1L4, NASP, NAT10, NCBP1, NCBP2, NCBP3, NCEH1, NCKAP1, NCLN, NCOA5, NCOR2, NDC1, NDC80, NDRG2, NDRG4, NDUFA10, NDUFA12, NDUFA6, NDUFA7, NDUFA9, NDUFS1, NDUFS3, NDUFV3, NEDD4, NEIL3, NEMF, NES, NFIB, NFRKB, NFX1, NFXL1, NGDN, NGRN, NHP2, NIFK, NIP7, NIPBL, NKAP, NKRF, NLRP2, NMD3, NME1, NMT1, NNT, NOA1, NOC2L, NOC3L, NOL10, NOL11, NOL6, NOL7, NOL8, NOLC1, NOM1, NOMO1, NONO, NOP14, NOP16, NOP2, NOP53, NOP56, NOP58, NOP9, NOSIP, NOVA1, NOVA2, NPM1, NPM3, NR1I4, NSA2, NSD1, NSFL1C, NSUN2, NSUN4, NSUN5, NT5DC2, NTNG2, NTPCR, NUCB1, NUCKS1, NUCLEOLIN, NUDC, NUDT16L1, NUDT21, NUFIP2, NUMA1, NUP153, NUP155, NUP160, NUP205, NUP210, NUP42, NUP50, NUP54, NUP85, NUP88, NUP93, NUP98, NUSAP1, NVL, NXF1, OAS3, OBSCN, OBSL1, OCIAD1, ODF2, OGDH, OLA1, ORC1, ORC2, ORC3, OTUD4, OXCT1, P4HB, PA2G4, PABPC1, PABPC1L, PABPC4, PABPC5, PABPN1, PACSIN2, PAFAH1B1, PAK1IP1, PAN2, PARG, PARK7, PARP1, PARP12, PATL1, PATZ1, PBRM1, PCBP1, PCBP2, PCBP3, PCBP4, PCED1B, PCGF1, PCGF2, PCID2, PCNP, PDAP1, PDCD11, PDCD6, PDCD6IP, PDHA1, PDIA3, PDIA4, PDIA6, PDK1, PDK3, PDLIM3, PDLIM5, PDS5B, PDXDC1, PEBP1, PECAM1, PEG10, PELP1, PES1, PFKM, PFKP, PGK1, PGRMC2, PHAX, PHB1, PHB2, PHF20, PHF3, PHF5A, PHGDH, PHIP, PHLDB1, PICALM, PIGQ, PIGS, PINX1, PITPNA, PITRM1, PKM, PKP1, PKP2, PLCB3, PLEC, PLEK, PLEKHA7, PLRG1, PNISR, PNKP, PNN, PNO1, PNPT1, POGLUT1, POGZ, POLDIP3, POLL, POLR1A, POLR1C, POLR1E, POLR1F, POLR2A, POLR2B, POLR2D, POLR2E, POLR2J, POLR3H, POLRMT, POU5F1, PPAN, PPFIBP1, PPHLN1, PPIA, PPIB, PPIC, PPID, PPIE, PPIF, PPIG, PPIL4, PPP1CA, PPP1R10, PPP1R12A, PPP1R9B, PPP2R1B, PPWD1, PQBP1, PRC1, PRCC, PRDM2, PRDX1, PRDX2, PRDX4, PRDX6, PRKACA, PRKCI, PRKRA, PRKRIP1, PRP4K, PRPF19, PRPF3, PRPF31, PRPF38A, PRPF38B, PRPF4, PRPF40A, PRPF6, PRPF8, PRR12, PRR3, PRRC2A, PRRC2B, PRRC2C, PRSS3, PSAP, PSIP1, PSMA5, PSMD4, PSPC1, PTBP1, PTBP2, PTBP3, PTCD1, PTCD2, PTCD3, PTDSS1, PTGES3, PTMS, PTPN6, PTRH2, PUF60, PUM1, PUM2, PUM3, PURA, PURB, PURG, PUS7, PWP1, PWP2, PYCR2, PYGB, PYGM, PYM1, QKI, R3HCC1L, R3HDM1, R3HDM2, RAB11A, RAB14, RAB2B, RAB6A, RACK1, RAD18, RAD21, RAE1, RAI14, RALY, RAMAC, RAN, RANBP1, RANBP10, RANBP2, RANGAP1, RAP1GAP2, RARG, RARS1, RAVER1, RBBP5, RBBP6, RBBP7, RBFOX2, RBM10, RBM12, RBM14, RBM15, RBM15B, RBM17, RBM19, RBM20, RBM22, RBM24, RBM25, RBM26, RBM27, RBM28, RBM3, RBM33, RBM34, RBM38, RBM39, RBM4, RBM42, RBM45, RBM47, RBM4B, RBM5, RBM6, RBM7, RBMS1, RBMS2, RBMS3, RBMX, RBMX2, RBMXL1, RBMXL2, RBPMS, RBPMS2, RC3H1, RC3H2, RCC2, RCL1, RDX, RECQL4, RER1, REXO4, RFC2, RFC3, RIF1, RIOK3, RNF138, RNF213, RNF214, RNMT, RNPC3, RNPEP, RNPS1, RPA1, RPF1, RPF2, RPL10, RPL10A, RPL10L, RPL11, RPL12, RPL13, RPL13A, RPL14, RPL15, RPL17, RPL18, RPL18A, RPL19, RPL21, RPL22, RPL22L1, RPL23, RPL23A, RPL24, RPL26, RPL27, RPL27A, RPL28, RPL29, RPL3, RPL30, RPL31, RPL32, RPL34, RPL35, RPL36, RPL36AL, RPL38, RPL4, RPL5, RPL6, RPL7, RPL7A, RPL7L1, RPL8, RPL9, RPLP2, RPN1, RPN2, RPP30, RPRD1B, RPRD2, RPS10, RPS11, RPS12, RPS13, RPS14, RPS15, RPS15A, RPS16, RPS17, RPS18, RPS19, RPS19BP1, RPS2, RPS20, RPS21, RPS23, RPS24, RPS25, RPS26, RPS27A, RPS27L, RPS28, RPS3, RPS4X, RPS5, RPS6, RPS6KA3, RPS7, RPS8, RPS9, RPSA, RPUSD4, RRBP1, RREB1, RRP1, RRP12, RRP15, RRP1B, RRP36, RRP7A, RRP8, RRP9, RRS1, RSF1, RSL1D1, RSRC2, RTCB, RTF1, RTN4, RTP4, RUVBL1, RUVBL2, RYR2, S100A11, SAFB, SAFB2, SAMD4A, SAP18, SARNP, SART1, SART3, SCAF1, SCAF11, SCAF4, SCAPER, SCFD1, SCP2, SCYL1, SDAD1, SDC4, SDE2, SDHA, SDHC, SEC22B, SEC24C, SEC31A, SEC61A1, SEC61B, SEC62, SEC63, SECISBP2, SECISBP2L, SENP3, SEPTIN11, SERBP1, SERPINB5, SERPINB8, SERPINH1, SET, SF1, SF3A1, SF3A2, SF3A3, SF3B1, SF3B2, SF3B3, SF3B4, SF3B5, SF3B6, SFI1, SFN, SFPQ, SFSWAP, SGF29, SH3BGRL, SH3KBP1, SHMT2, SHOC2, SIN3A, SINHCAF, SLBP, SLC25A11, SLC25A20, SLC25A3, SLC25A4, SLC25A5, SLC27A4, SLC2A3, SLC3A2, SLC4A2, SLC75A1, SLIRP, SLTM, SLX9, SMARCA4, SMARCA5, SMARCD1, SMARCD2, SMARCE1, SMC1A, SMC2, SMC3, SMC5, SMCHD1, SMG1, SMG6, SMG7, SMNDC1, SMOC1, SMU1, SNCA, SNCG, SND1, SNIP1, SNRNP200, SNRNP70, SNRPA, SNRPA1, SNRPB, SNRPB2, SNRPD1, SNRPD2, SNRPD3, SNRPE, SNRPF, SNRPG, SNRPN, SNTB1, SNU13, SNW1, SOD1, SON, SORBS2, SORL1, SPAG7, SPAG9, SPATS2, SPATS2L, SPCS2, SPECC1L, SPEN, SPOUT1, SPP1, SPTAN1, SPTBN1, SPTLC2, SQSTM1, SRBD1, SREK1, SRFBP1, SRP14, SRP68, SRPK1, SRPK2, SRPRA, SRRM1, SRRM2, SRRT, SRSF1, SRSF10, SRSF11, SRSF2, SRSF3, SRSF4, SRSF5, SRSF6, SRSF7, SRSF9, SSB, SSBP1, SSR1, SSRP1, SSU72, ST13, STAP1, STAT3, STAU1, STAU2, STIP1, STMN1, STOML2, STRAP, STRBP, STXBP5, SUB1, SUCLG1, SUGP1, SUMO1, SUMO2, SUN1, SUPV3L1, SURF2, SURF6, SUZ12, SWAP70, SYF2, SYNCRIP, SYNE2, SYNPO, SYNPO2, TACO1, TADA2B, TAF15, TAF4, TAF6, TAGLN, TAGLN2, TARDBP, TARS1, TARS2, TASOR, TATDN2, TAX1BP1, TBCA, TBL2, TBL3, TCEA1, TCEA3, TCERG1, TCF25, TCOF1, TCP1, TDRD3, TDRD7, TEAD1, TEFM, TELO2, TENT4B, TES, TET1, TET2, TEX10, TEX2, TFB1M, TFB2M, TFE3, TFIP11, TFRC, TGM2, THOC1, THOC2, THOC5, THOC7, THOP1, THRAP3, THUMPD1, TIA1, TIAL1, TIMM8B, TIMM9, TJP1, TJP2, TKT, TLE3, TLN1, TMA16, TMA7, TMCO1, TMED10, TMED9, TMEM209, TMEM214, TMPO, TMSB4X, TMX2, TNPO1, TNPO2, TNPO3, TNRC6A, TNRC6B, TNRC6C, TNS1, TOGARAM1, TOP1, TOP2A, TOP3B, TOR1AIP1, TPD52L2, TPI1, TPM3, TPPP, TPPP3, TPR, TPRN, TPT1, TPX2, TRA2A, TRA2B, TRAP1, TRIM2, TRIM24, TRIM25, TRIM56, TRIM71, TRIP12, TRMT10A, TRMT10C, TRMT1L, TRMT2A, TRNAU1AP, TRRAP, TRUB1, TRUB2, TSLIG3A, TSLIG3B, TSN, TSNAX, TST, TTC3, TUBA1C, TUBB, TUBB4B, TUBG1, TUT4, TUT7, TWF1, TWF2, TXLNA, TXN, TXNL1, U2AF1, U2AF2, U2SURP, UBA1, UBAP2, UBAP2L, UBC, UBE2D1, UBE2I, UBE2L3, UBE2M, UBE2N, UBL4A, UBTF, UFL1, UHRF1, UMPS, UNC45B, UNK, UNKL, UPF1, UPF2, UQCRC1, UQCRC2, URB1, URB2, USF2, USO1, USP10, USP14, USP24, USP3, USP36, USP42, USP5, USP54, USP9X, UTP11, UTP14A, UTP14C, UTP15, UTP18, UTP20, UTP23, UTP25, UTP3, UTP4, UTP6, VAPA, VAPB, VARS1, VASP, VCL, VCP, VDAC1, VDAC2, VDAC3, VIM, VMA22, VPS11, VPS35, VPS4B, VPS52, VRK2, VWA5A, WAPL, WBP11, WDR1, WDR3, WDR33, WDR36, WDR43, WDR46, WDR75, WDR83, WIZ, XAB2, XPNPEP3, XPO1, XPO5, XRN1, XRN2, XTBD1, YARS1, YARS2, YBX1, YBX2, YBX3, YEATS4, YES1, YLPM1, YME1L1, YTHDC1, YTHDC2, YTHDF1, YTHDF2, YTHDF3, YWHAB, YWHAE, YWHAG, YWHAH, YWHAQ, YWHAZ, ZBTB11, ZBTB2, ZBTB7A, ZC3H10, ZC3H11A, ZC3H13, ZC3H14, ZC3H15, ZC3H18, ZC3H4, ZC3H7A, ZC3H7B, ZC3H8, ZC3HAV1, ZCCHC17, ZCCHC24, ZCCHC3, ZCCHC8, ZCCHC9, ZCRB1, ZDBF2, ZFC3H1, ZFP36, ZFP36L2, ZFR, ZHX2, ZKSCAN1, ZMAT3, ZMYM4, ZMYND8, ZNF106, ZNF296, ZNFX1, ZNHIT6, ZRANB2, ZRSR2, ZSWIM1, ZSWIM8

Column: ADVS-10-2300043-s002.xlsx-RBPbase_data-_mouse_RBPs-Unnamed_4
Caption: expressed in HEK293 cells, they also co‐localized and formed granular structure resembling P‐bodies (Figure **S7C**)  Supplemental Table 1  Click here for additional data file
Genes (1877): AATF, ABCB7, ABCE1, ABCF1, ABCF2, ABHD12, ABITRAM, ABT1, ACAA1, ACAD9, ACADL, ACADM, ACADS, ACAN, ACIN1, ACLY, ACO1, ACO2, ACOT9, ACOX1, ACSL3, ACTA2, ACTG1, ACTL6A, ACTN1, ACTN3, ACTN4, ACTR3, ACTR5, ACTR8, ADAR, ADARB1, ADD1, ADD3, ADGRV1, ADNP, ADNP2, AEBP2, AEN, AFDN, AFG2A, AFG3L2, AGAP1, AGO1, AGO2, AHCTF1, AHCYL2, AHDC1, AHNAK, AHNAK2, AIM2, AIMP1, AK4, AKAP1, AKAP8, AKAP8L, ALDH2, ALDH6A1, ALDOA, ALG13, ALKBH5, ALYREF, AMMECR1, AMN, AMT, ANAPC1, ANKHD1, ANKRD17, ANKZF1, ANLN, ANP32B, ANP32E, ANXA1, ANXA11, ANXA2, ANXA6, ANXA7, AP1B1, AP2A1, AP2A2, AP2M1, APEX1, API5, APOBEC1, APOBEC3H, APOL2, AQR, ARCN1, ARF5, ARFGEF1, ARGLU1, ARHGDIA, ARHGDIB, ARHGEF1, ARHGEF12, ARID1A, ARID4A, ARID4B, ARID5B, ARMCX2, ARPC1B, ARPC3, ARPC4, ARPP19, ASCC1, ASCC3, ATAD2B, ATF1, ATF2, ATIC, ATOX1, ATP13A1, ATP1A1, ATP1B1, ATP2A2, ATP5F1A, ATP5F1B, ATP5F1C, ATP5ME, ATP5MF, ATP5PB, ATP5PO, ATP6V0A1, ATP6V1A, ATRX, ATXN2, ATXN2L, BAG3, BAG6, BAZ2A, BCLAF1, BCLAF3, BHMT, BICC1, BIN1, BLVRB, BMS1, BOLA1, BOP1, BPTF, BRD1, BRD2, BRD3, BRD4, BRD7, BRD9, BRIX1, BRPF3, BSG, BTF3, BTF3L4, BTRC, BYSL, BZW1, BZW2, C11orf68, C2CD5, C5orf24, C9orf78, CA2, CABIN1, CACTIN, CADM1, CALD1, CALM1, CALR, CANX, CAPG, CAPN5, CAPRIN1, CAPRIN2, CAPZB, CARS1, CASC3, CAVIN2, CBX1, CBX3, CBX5, CCAR1, CCAR2, CCDC12, CCDC124, CCDC137, CCDC43, CCDC47, CCDC50, CCDC59, CCDC9, CCNA2, CCNL1, CCNT1, CCT2, CCT3, CCT4, CCT5, CCT6A, CD2BP2, CDC40, CDC42EP4, CDC5L, CDC6, CDCA2, CDK11B, CDK12, CDK13, CDV3, CEBPZ, CELF1, CELF2, CELF5, CELF6, CENATAC, CENPC, CENPE, CENPF, CEP152, CEP192, CFDP1, CFL1, CGGBP1, CHAMP1, CHCHD3, CHD2, CHD4, CHD7, CHD8, CHERP, CHGA, CHMP4B, CHORDC1, CHTOP, CIRBP, CISD1, CISD2, CKAP4, CKAP5, CKMT1B, CLASP1, CLASP2, CLIC1, CLPX, CLTB, CLTC, CMAS, CMSS1, CNBP, CNDP2, CNN1, CNN3, CNOT1, CNOT2, CNOT3, CNOT4, COBL, COP1, COPA, COPS2, CORO1B, COX4I1, COX6B1, COXFA4, CPEB2, CPEB4, CPSF1, CPSF2, CPSF4, CPSF6, CPSF7, CPT2, CREB1, CREBRF, CRIP2, CRNKL1, CRYAB, CS, CSDE1, CSE1L, CSNK1A1, CSNK1E, CSNK2A1, CSNK2A2, CSNK2B, CSRP1, CSRP2, CSTB, CSTF1, CSTF2, CSTF2T, CSTF3, CTCF, CTIF, CTNNA1, CTNNB1, CTNNBL1, CTNND1, CTR9, CTSD, CTTN, CUL4B, CWC15, CWC22, CWF19L2, CXXC5, CYB5B, CYB5R3, CYC1, CYCS, CYTH2, DAP3, DARS1, DAZAP1, DAZL, DCAF13, DCAF7, DCAKD, DDB1, DDX1, DDX10, DDX17, DDX18, DDX19A, DDX20, DDX21, DDX23, DDX24, DDX27, DDX28, DDX31, DDX39A, DDX39B, DDX3X, DDX3Y, DDX41, DDX42, DDX46, DDX47, DDX49, DDX5, DDX50, DDX51, DDX52, DDX54, DDX55, DDX56, DDX6, DECR1, DEK, DENR, DERL2, DES, DFFB, DHCR24, DHX15, DHX16, DHX29, DHX30, DHX33, DHX35, DHX36, DHX40, DHX57, DHX8, DHX9, DIDO1, DIMT1, DIS3, DIS3L2, DKC1, DLD, DLG1, DMAC2, DNAJA1, DNAJB1, DNAJB12, DNAJC1, DNAJC13, DNAJC2, DNAJC8, DNAJC9, DNM2, DNMT1, DNMT3A, DNMT3L, DNTTIP2, DOCK7, DPF2, DPYSL2, DRG1, DRG2, DROSHA, DSP, DST, DTD1, DUS3L, DUSP11, DUT, DYNC1H1, DYNC1I2, DYNC1LI2, EBNA1BP2, ECHS1, ECI1, EDC3, EDC4, EDF1, EED, EEF1A1, EEF1A2, EEF1B2, EEF1D, EEF1G, EEF2, EFHD2, EFTUD2, EHD1, EHMT2, EIF1, EIF1AD, EIF1AX, EIF2A, EIF2AK2, EIF2B3, EIF2D, EIF2S1, EIF2S2, EIF2S3, EIF3A, EIF3B, EIF3C, EIF3D, EIF3E, EIF3G, EIF3H, EIF3I, EIF3J, EIF3L, EIF4A1, EIF4A3, EIF4B, EIF4E, EIF4E2, EIF4ENIF1, EIF4G1, EIF4G2, EIF4G3, EIF4H, EIF5, EIF5A, EIF5A2, EIF5B, ELAC2, ELAVL1, ELAVL2, ELAVL3, ELAVL4, ELOA, ELOC, ELP1, ELP2, EMC1, EMD, EMG1, EMSY, ENO1, ENOX1, ENY2, EP400, EPB41L2, EPHB3, EPRS1, EPS15L1, ERAL1, ERCC2, ERGIC1, ERI1, ERMP1, ERP29, ESCO2, ESF1, ESRP1, ESRP2, ESYT1, ETF1, ETFA, ETFB, EWSR1, EXD2, EXOSC1, EXOSC10, EXOSC2, EXOSC4, EXOSC7, EXOSC8, EXOSC9, EZH2, EZR, FABP5, FADS2, FAM120A, FAM120C, FAM133B, FAM193A, FAM32A, FAM50A, FARSB, FASN, FASTKD2, FASTKD4, FAU, FBL, FBLL1, FBN1, FBXO11, FBXW11, FECH, FHL1, FIP1L1, FKBP15, FKBP1A, FKBP2, FKBP3, FLNA, FLNB, FLNC, FLOT2, FMR1, FN1, FNDC3B, FOXK1, FOXP4, FRG1, FTSJ3, FUBP1, FUBP3, FUS, FXR1, FXR2, FYTTD1, G3BP1, G3BP2, GALNT1, GANAB, GAPDH, GAR1, GARS1, GAS2, GATAD2A, GATAD2B, GATM, GCLM, GCN1, GDI2, GEMIN4, GEMIN5, GFM1, GIGYF1, GIGYF2, GLG1, GLUD1, GLYR1, GNAI2, GNE, GNL2, GNL3, GNL3L, GOLPH3L, GOT2, GPATCH4, GPBP1, GPHN, GPI, GPS1, GPX4, GRB2, GRN, GRSF1, GRWD1, GSPT1, GTF2F1, GTF2H4, GTF2I, GTF2IRD1, GTF3C4, GTPBP1, GTPBP4, GUF1, GYS1, H1-0, H1-3, H1-4, H1-5, H2AC19, H2AC25, H2AX, H2BC10, H2BC12, H2BC17, H3-3B, H4C15, HABP4, HADHA, HADHB, HAPLN1, HAUS6, HCFC1, HCLS1, HDAC1, HDGF, HDLBP, HEATR1, HEATR6, HECA, HECTD1, HELZ, HELZ2, HEXIM1, HIBADH, HIC2, HIF1A, HINT1, HIP1, HK2, HMCES, HMGA1, HMGB1, HMGB2, HMGB3, HMGN1, HMGXB4, HMMR, HNRNPA0, HNRNPA1, HNRNPA2B1, HNRNPA3, HNRNPAB, HNRNPC, HNRNPD, HNRNPDL, HNRNPF, HNRNPH1, HNRNPH2, HNRNPH3, HNRNPK, HNRNPL, HNRNPLL, HNRNPM, HNRNPR, HNRNPU, HNRNPUL1, HNRNPUL2, HP1BP3, HSD17B10, HSD17B4, HSD17B8, HSDL2, HSP90AA1, HSP90AB1, HSP90B1, HSPA1A, HSPA5, HSPA8, HSPA9, HSPB1, HSPBP1, HSPD1, HSPE1, HSPG2, HSPH1, HUWE1, HYOU1, IBA57, IBTK, ICAM1, ICE1, ICE2, IDH1, IDH2, IDH3A, IDO1, IFI16, IGF2BP1, IGF2BP2, IGF2BP3, IGF2R, IK, ILF2, ILF3, IMMT, IMP3, IMP4, INO80B, INO80D, INTS10, INTS3, INTS7, INTS9, IPO5, IPO7, IQGAP1, IRAG1, IREB2, ISG15, ISG20L2, ISY1-RAB43, ITGB1, ITGB2, JADE1, JPT1, JPT2, JUNB, JUP, KANSL1, KANSL3, KARS1, KAT7, KEAP1, KHDRBS1, KHDRBS3, KHSRP, KIAA0232, KIAA1217, KIF14, KIF1B, KIF1C, KIF20B, KIF5C, KLF2, KLF5, KLF8, KNOP1, KNSTRN, KPNA2, KPNB1, KRI1, KRR1, KRT76, KRT8, KTN1, L1TD1, LAMA2, LAMC1, LAMP1, LARP1, LARP1B, LARP4, LARP4B, LARP7, LAS1L, LASP1, LBR, LCP1, LCP2, LDB3, LDHA, LDHB, LENG8, LGALS1, LGALS3, LGALS9, LIMA1, LIN28A, LIN28B, LIN7C, LLPH, LMAN2, LMF2, LMNA, LMNB1, LMNB2, LMO7, LONP1, LRP1, LRPPRC, LRRC47, LRRC59, LRRFIP1, LRWD1, LSG1, LSM14A, LSM14B, LSM2, LSM3, LSM4, LSM6, LSM7, LSM8, LTV1, LUC7L, LUC7L2, LUC7L3, LUZP1, LYAR, MACF1, MACO1, MACROH2A1, MACROH2A2, MAD1L1, MAGED1, MAGEE1, MAGOH, MAK16, MANF, MAP1B, MAP2K6, MAP3K20, MAP4, MAP4K4, MAP4K5, MAPRE1, MARCKS, MARF1, MARS1, MARS2, MAT1A, MAT2A, MATN1, MATR3, MAU2, MAZ, MBD3, MBNL1, MBNL2, MBNL3, MCAM, MCAT, MCM3, MCM7, MCRIP2, MDH2, MDN1, MECP2, MED14, MED17, MED31, MED6, MEN1, MEPCE, METAP1, METAP2, METTL16, MEX3A, MEX3B, MEX3C, MEX3D, MFAP1, MFGE8, MGA, MICOS13, MIDEAS, MIF, MKI67, MKRN2, MLEC, MMGT1, MOCS3, MOGS, MORC3, MOV10, MPG, MPHOSPH10, MPHOSPH8, MRPL1, MRPL10, MRPL11, MRPL12, MRPL13, MRPL15, MRPL19, MRPL2, MRPL21, MRPL22, MRPL23, MRPL32, MRPL37, MRPL4, MRPL41, MRPL44, MRPL45, MRPL48, MRPL50, MRPL53, MRPL57, MRPL9, MRPS10, MRPS11, MRPS15, MRPS16, MRPS17, MRPS18C, MRPS2, MRPS23, MRPS25, MRPS27, MRPS30, MRPS31, MRPS35, MRPS5, MRPS7, MRPS9, MRRF, MRTO4, MSH2, MSH6, MSI1, MSI2, MSN, MSR1, MT-CO2, MT2A, MTA1, MTBP, MTDH, MTHFD1L, MTHFD2, MTHFSD, MTIF2, MTPAP, MTREX, MYADM, MYBBP1A, MYBPC3, MYCN, MYEF2, MYH10, MYH6, MYH9, MYL12B, MYL4, MYL6, MYLK, MYO18A, MYO5A, MYOF, MYOM1, N4BP2, NAA15, NAA50, NACA, NAP1L1, NAP1L4, NASP, NAT10, NCBP1, NCBP2, NCBP3, NCEH1, NCKAP1, NCLN, NCOA5, NCOR2, NDC1, NDC80, NDRG2, NDRG4, NDUFA10, NDUFA12, NDUFA6, NDUFA7, NDUFA9, NDUFS1, NDUFS3, NDUFV3, NEDD4, NEIL3, NEMF, NES, NFIB, NFRKB, NFX1, NFXL1, NGDN, NGRN, NHP2, NIFK, NIP7, NIPBL, NKAP, NKRF, NLRP2, NMD3, NME1, NMT1, NNT, NOA1, NOC2L, NOC3L, NOL10, NOL11, NOL6, NOL7, NOL8, NOLC1, NOM1, NOMO1, NONO, NOP14, NOP16, NOP2, NOP53, NOP56, NOP58, NOP9, NOSIP, NOVA1, NOVA2, NPM1, NPM3, NSA2, NSD1, NSFL1C, NSUN2, NSUN4, NSUN5, NT5DC2, NTNG2, NTPCR, NUCB1, NUCKS1, NUCLEOLIN, NUDC, NUDT16L1, NUDT21, NUFIP2, NUMA1, NUP153, NUP155, NUP160, NUP205, NUP210, NUP42, NUP50, NUP54, NUP85, NUP88, NUP93, NUP98, NUSAP1, NVL, NXF1, OAS3, OBSCN, OBSL1, OCIAD1, ODF2, OGDH, OLA1, ORC1, ORC2, ORC3, OTUD4, OXCT1, P4HB, PA2G4, PABPC1, PABPC1L, PABPC4, PABPC5, PABPN1, PACSIN2, PAFAH1B1, PAK1IP1, PAN2, PARG, PARK7, PARP1, PARP12, PATL1, PATZ1, PBRM1, PCBP1, PCBP2, PCBP3, PCBP4, PCED1B, PCGF1, PCGF2, PCID2, PCLAF, PCNP, PDAP1, PDCD11, PDCD6, PDCD6IP, PDHA1, PDIA3, PDIA4, PDIA6, PDK1, PDK3, PDLIM3, PDLIM5, PDS5B, PDXDC1, PEBP1, PECAM1, PEG10, PELP1, PES1, PFKM, PFKP, PGK1, PGRMC2, PHAX, PHB1, PHB2, PHF20, PHF3, PHF5A, PHGDH, PHIP, PHLDB1, PICALM, PIGS, PINX1, PITPNA, PITRM1, PKM, PKP1, PKP2, PLCB3, PLEC, PLEK, PLEKHA7, PLRG1, PNISR, PNKP, PNN, PNO1, PNPT1, POGLUT1, POGZ, POLDIP3, POLL, POLR1A, POLR1C, POLR1E, POLR1F, POLR2A, POLR2B, POLR2D, POLR2E, POLR2J, POLR3H, POLRMT, POT1, POU5F1, PPAN, PPFIBP1, PPHLN1, PPIA, PPIB, PPIC, PPID, PPIE, PPIF, PPIG, PPIL4, PPP1CA, PPP1R10, PPP1R12A, PPP1R9B, PPP2R1B, PPWD1, PQBP1, PRC1, PRCC, PRDM2, PRDX1, PRDX2, PRDX4, PRDX6, PRKACA, PRKCI, PRKRA, PRKRIP1, PRORP, PRP4K, PRPF19, PRPF3, PRPF31, PRPF38A, PRPF38B, PRPF4, PRPF40A, PRPF6, PRPF8, PRR12, PRR3, PRRC2A, PRRC2B, PRRC2C, PRSS1, PRSS3, PSAP, PSIP1, PSMA5, PSMD4, PSPC1, PTBP1, PTBP2, PTBP3, PTCD1, PTCD2, PTCD3, PTDSS1, PTGES3, PTMS, PTPN6, PTRH2, PUF60, PUM1, PUM2, PUM3, PURA, PURB, PURG, PUS7, PWP1, PWP2, PYCR2, PYGB, PYGM, PYM1, QKI, R3HCC1L, R3HDM1, R3HDM2, RAB11A, RAB14, RAB2B, RAB6A, RAB7A, RACK1, RAD18, RAD21, RAE1, RAI14, RALY, RAMAC, RAN, RANBP1, RANBP10, RANBP2, RANGAP1, RAP1GAP2, RARG, RARS1, RAVER1, RBBP5, RBBP6, RBBP7, RBFOX2, RBM10, RBM12, RBM12B, RBM14, RBM14-RBM4, RBM15, RBM15B, RBM17, RBM19, RBM20, RBM22, RBM24, RBM25, RBM26, RBM27, RBM28, RBM3, RBM33, RBM34, RBM38, RBM39, RBM4, RBM42, RBM45, RBM47, RBM4B, RBM5, RBM6, RBM7, RBMS1, RBMS2, RBMS3, RBMX, RBMX2, RBMXL1, RBMXL2, RBPMS, RBPMS2, RC3H1, RC3H2, RCC2, RCL1, RDX, RECQL4, RER1, REXO4, RFC2, RFC3, RIF1, RIOK3, RNF138, RNF213, RNF214, RNMT, RNPC3, RNPEP, RNPS1, RPA1, RPF1, RPF2, RPL10, RPL10A, RPL10L, RPL11, RPL12, RPL13, RPL13A, RPL14, RPL15, RPL17, RPL18, RPL18A, RPL19, RPL21, RPL22, RPL22L1, RPL23, RPL23A, RPL24, RPL26, RPL27, RPL27A, RPL28, RPL29, RPL3, RPL30, RPL31, RPL32, RPL34, RPL35, RPL36, RPL36AL, RPL38, RPL4, RPL5, RPL6, RPL7, RPL7A, RPL7L1, RPL8, RPL9, RPLP2, RPN1, RPN2, RPP30, RPRD1B, RPRD2, RPS10, RPS11, RPS12, RPS13, RPS14, RPS15, RPS15A, RPS16, RPS17, RPS18, RPS19, RPS19BP1, RPS2, RPS20, RPS21, RPS23, RPS24, RPS25, RPS26, RPS27A, RPS27L, RPS28, RPS3, RPS3A, RPS4X, RPS5, RPS6, RPS6KA3, RPS7, RPS8, RPS9, RPSA, RPUSD4, RRBP1, RREB1, RRP1, RRP12, RRP15, RRP1B, RRP36, RRP7A, RRP8, RRP9, RRS1, RSF1, RSL1D1, RSRC2, RTCB, RTF1, RTN4, RTP4, RUVBL1, RUVBL2, RYR2, S100A11, SAFB, SAFB2, SAMD4A, SAP18, SARNP, SARS1, SART1, SART3, SCAF1, SCAF11, SCAF4, SCAPER, SCFD1, SCP2, SCYL1, SDAD1, SDC4, SDE2, SDHA, SDHC, SEC22B, SEC24C, SEC31A, SEC61A1, SEC61B, SEC62, SEC63, SECISBP2, SECISBP2L, SENP3, SEPTIN11, SEPTIN2, SERBP1, SERPINB5, SERPINB8, SERPINH1, SET, SF1, SF3A1, SF3A2, SF3A3, SF3B1, SF3B2, SF3B3, SF3B4, SF3B5, SF3B6, SFI1, SFN, SFPQ, SFSWAP, SGF29, SH3BGRL, SH3KBP1, SHFL, SHMT2, SHOC2, SIN3A, SINHCAF, SLBP, SLC25A11, SLC25A20, SLC25A3, SLC25A4, SLC25A5, SLC27A4, SLC2A3, SLC3A2, SLC4A2, SLC75A1, SLIRP, SLTM, SLX9, SMARCA4, SMARCA5, SMARCD1, SMARCD2, SMARCE1, SMC1A, SMC2, SMC3, SMC5, SMCHD1, SMG1, SMG6, SMG7, SMNDC1, SMOC1, SMU1, SNCA, SNCG, SND1, SNIP1, SNRNP200, SNRNP70, SNRPA, SNRPA1, SNRPB, SNRPB2, SNRPD1, SNRPD2, SNRPD3, SNRPE, SNRPF, SNRPG, SNRPN, SNTB1, SNU13, SNW1, SOD1, SON, SORBS2, SORL1, SPAG7, SPAG9, SPATS2, SPATS2L, SPCS2, SPECC1L, SPEN, SPOUT1, SPP1, SPTAN1, SPTBN1, SPTLC2, SQSTM1, SRBD1, SREK1, SRFBP1, SRP14, SRP68, SRPK1, SRPK2, SRPRA, SRRM1, SRRM2, SRRT, SRSF1, SRSF10, SRSF11, SRSF2, SRSF3, SRSF4, SRSF5, SRSF6, SRSF7, SRSF9, SSB, SSBP1, SSR1, SSRP1, SSU72, ST13, STAP1, STAT3, STAU1, STAU2, STIP1, STMN1, STOML2, STRAP, STRBP, STXBP5, SUB1, SUCLG1, SUGP1, SUMO1, SUMO2, SUN1, SUPT16H, SUPT20H, SUPT5H, SUPT6H, SUPV3L1, SURF2, SURF6, SUZ12, SWAP70, SYF2, SYNCRIP, SYNE2, SYNPO, SYNPO2, TACO1, TADA2B, TAF15, TAF4, TAF6, TAGLN, TAGLN2, TARDBP, TARS1, TARS2, TASOR, TATDN2, TAX1BP1, TBCA, TBL2, TBL3, TCEA1, TCEA3, TCERG1, TCF25, TCOF1, TCP1, TDRD3, TDRD7, TEAD1, TEFM, TELO2, TENT4B, TES, TET1, TET2, TEX10, TEX2, TFB1M, TFB2M, TFE3, TFIP11, TFRC, TGM2, THOC1, THOC2, THOC5, THOC7, THOP1, THRAP3, THUMPD1, TIA1, TIAL1, TIMM8B, TIMM9, TJP1, TJP2, TKT, TLE3, TLN1, TMA16, TMA7, TMCO1, TMED10, TMED9, TMEM209, TMEM214, TMPO, TMSB4X, TMX2, TNPO1, TNPO2, TNPO3, TNRC6A, TNRC6B, TNRC6C, TNS1, TOGARAM1, TOP1, TOP2A, TOP3B, TOR1AIP1, TPD52L2, TPI1, TPM3, TPPP, TPPP3, TPR, TPRN, TPT1, TPX2, TRA2A, TRA2B, TRAP1, TRIM2, TRIM24, TRIM25, TRIM56, TRIM71, TRIP12, TRMT10A, TRMT10C, TRMT1L, TRMT2A, TRNAU1AP, TRRAP, TRUB1, TRUB2, TSLIG3A, TSLIG3B, TSN, TSNAX, TST, TTC3, TUBA1C, TUBA3E, TUBB, TUBB4B, TUBG1, TUT4, TUT7, TWF1, TWF2, TXLNA, TXN, TXNL1, U2AF1, U2AF2, U2SURP, UBA1, UBAP2, UBAP2L, UBC, UBE2D1, UBE2I, UBE2L3, UBE2M, UBE2N, UBL4A, UBTF, UFL1, UHRF1, UMPS, UNC45B, UNK, UNKL, UPF1, UPF2, UQCRC1, UQCRC2, URB1, URB2, USF2, USO1, USP10, USP14, USP24, USP3, USP36, USP42, USP5, USP54, USP9X, UTP11, UTP14A, UTP14C, UTP15, UTP18, UTP20, UTP23, UTP25, UTP3, UTP4, UTP6, VAPA, VAPB, VARS1, VASP, VCL, VCP, VDAC1, VDAC2, VDAC3, VIM, VIRMA, VMA22, VPS11, VPS35, VPS4B, VPS52, VRK2, VWA5A, WAPL, WASHC5, WBP11, WDR1, WDR3, WDR33, WDR36, WDR43, WDR46, WDR75, WDR83, WIZ, XAB2, XPNPEP3, XPO1, XPO5, XRN1, XRN2, XTBD1, YARS1, YARS2, YBX1, YBX2, YBX3, YEATS4, YES1, YLPM1, YME1L1, YTHDC1, YTHDC2, YTHDF1, YTHDF2, YTHDF3, YWHAB, YWHAE, YWHAG, YWHAH, YWHAQ, YWHAZ, ZBTB11, ZBTB2, ZBTB7A, ZC3H10, ZC3H11A, ZC3H13, ZC3H14, ZC3H15, ZC3H18, ZC3H4, ZC3H7A, ZC3H7B, ZC3H8, ZC3HAV1, ZCCHC17, ZCCHC24, ZCCHC3, ZCCHC8, ZCCHC9, ZCRB1, ZDBF2, ZFC3H1, ZFP36, ZFP36L2, ZFR, ZHX2, ZKSCAN1, ZMAT3, ZMYM4, ZMYND8, ZNF106, ZNF207, ZNF277, ZNF296, ZNF326, ZNF384, ZNF385A, ZNF385B, ZNF444, ZNF462, ZNF518A, ZNF593, ZNF598, ZNF618, ZNF638, ZNF655, ZNF706, ZNF830, ZNFX1, ZNHIT6, ZRANB2, ZRSR2, ZSWIM1, ZSWIM8
